Gene lists read by software from the paper's tables and supplementary files (Rummagene). Names were converted to human gene symbols, whatever the organism studied; row order is not kept.

Genes (6): CD82, CRYBG1, DENND2B, MMP11, SDCBP, ST7
Column: 401_2021_2340_MOESM1_ESM.xlsx-Index-Table
Caption: Supplementary file1 Supplementary Table1 Antibodies used for immunohistochemistry. Supplementary Table2 Full differential gene expression results for hnRPNK siRNA knockdown. Supplementary Table 3 Differential splicing results for all cassette exons for the hnRNPK siRNA knockdown. Supplementary Table 4 Motif enrichment analysis for all 2mers. Supplementary Table 5 Motif enrichment analysis for all 3mers. Supplementary Table 6 Motif enrichment analysis for all 4mers. Supplementary Table 7 Sequences for all primers used for validation (XLSX 2292 KB)

Genes (1910): AACS, ABCA3, ABCA7, ABCB6, ABCC1, ABCD4, ABHD14B, ABI1, ABI2, ABL2, ABLIM1, ABRAXAS1, ACACA, ACADVL, ACAP2, ACBD3, ACBD5, ACE, ACIN1, ACLY, ACOT2, ACSS2, ACTR1A, ACVR1B, ADAM10, ADAM12, ADAMTS13, ADAMTS9, ADAMTSL2, ADCK1, ADCY3, ADCY6, ADD3, ADGRA2, ADGRB2, ADGRB3, ADGRL1, ADIPOR2, ADK, ADSL, ADSS2, AFAP1, AFF4, AFG2B, AGAP1, AGO2, AGPAT2, AGPAT5, AGPS, AGRN, AGTPBP1, AHCYL1, AIDA, AIFM1, AK2, AKAP11, AKAP13, AKIP1, AKR1A1, AKT1, ALCAM, ALDH18A1, ALG13, ALG2, ALG3, ALG5, ALK, ALKBH1, ALKBH2, ALKBH6, ALKBH8, AMBRA1, AMMECR1L, ANAPC1, ANAPC5, ANGEL2, ANK1, ANK2, ANKHD1, ANKMY2, ANKRD13D, ANKRD28, ANKRD44, ANKRD9, ANLN, ANP32E, ANXA11, ANXA2, ANXA6, AP1AR, AP1B1, AP1G2, AP2A2, AP3M2, APBA2, APBB2, APH1B, API5, APLP1, APLP2, APMAP, ARAP1, ARAP3, ARB2A, ARFGAP1, ARFGAP3, ARFIP2, ARGLU1, ARHGAP11A, ARHGAP17, ARHGAP22, ARHGAP23, ARHGAP33, ARHGEF1, ARHGEF11, ARHGEF12, ARHGEF2, ARHGEF40, ARHGEF7, ARID1B, ARL1, ARL2, ARL5B, ARMC10, ARMCX6, ARNT, ARPC2, ARPC4, ARPIN-AP3S2, ARRB2, ARRDC3, ARVCF, AS3MT, ASAP1, ASAP2, ASB8, ASF1B, ASH2L, ASIC1, ASL, ASPH, ASRGL1, ASS1, ATAD1, ATAD2B, ATF2, ATG10, ATG16L1, ATG4B, ATG5, ATP11B, ATP13A3, ATP5F1C, ATP5MF, ATP5MJ, ATP6V0A1, ATP6V0B, ATP6V1B1, ATP6V1F, ATP6V1H, ATP7A, ATP8A1, ATP8B2, ATPSCKMT, ATXN1L, ATXN2, ATXN3, ATXN7, AUH, AUP1, AVL9, AXIN1, B3GALNT1, B3GALNT2, B3GAT1, B4GALNT1, B4GALNT4, BABAM2, BACH2, BAG1, BAG6, BAHCC1, BANP, BARD1, BAZ1A, BCAN, BCAS4, BCAT1, BCCIP, BCL9L, BCLAF1, BCORL1, BDH2, BEGAIN, BEST1, BICC1, BIN1, BIN3, BIRC6, BLOC1S5, BLTP2, BLTP3B, BNIP1, BOD1L1, BOLA3, BPNT1, BPNT2, BPTF, BRD2, BRD7, BRD8, BRF1, BRIP1, BRK1, BRSK2, BSCL2, BSG, BTBD10, BTBD2, BTBD3, BTF3L4, BTG3, BTN3A2, BUD23, C1QBP, C1orf50, C1orf52, C21orf58, C5orf63, CABIN1, CACHD1, CACNA2D2, CACNG7, CACTIN, CAD, CALM2, CAMK2G, CAMKK2, CAPN2, CAPN7, CAPZA1, CARMIL3, CARS2, CASP2, CASP3, CAST, CBARP, CBLB, CBS, CBX2, CBY1, CC2D1B, CCAR1, CCDC188, CCDC25, CCDC57, CCDC77, CCDC88A, CCDC90B, CCHCR1, CCM2, CCND3, CCNDBP1, CCNF, CCNJ, CCNK, CCNT1, CCNYL1, CCP110, CCT5, CCZ1, CD46, CD47, CD59, CDC123, CDC16, CDC25A, CDC25B, CDC42BPA, CDC42SE2, CDC45, CDCA2, CDCA7, CDIN1, CDK11A, CDK11B, CDK5, CDK5RAP2, CDK5RAP3, CDKAL1, CDKN3, CELF3, CELSR3, CENATAC, CENPE, CENPF, CENPH, CENPK, CEP152, CEP164, CEP170B, CEP250, CEP290, CEP295, CEP350, CEP43, CEP57, CEP68, CEP70, CEP78, CEP95, CERS2, CERS6, CFAP20DC, CGREF1, CHD1, CHD1L, CHD2, CHD6, CHEK1, CHEK2, CHFR, CHGB, CHN1, CHORDC1, CHP1, CHPF2, CHRM3, CHRNA3, CHTF18, CHUK, CIAO2A, CIP2A, CKAP5, CLASP1, CLASP2, CLCN3, CLCN6, CLCN7, CLIP2, CLK1, CLK4, CLN3, CLSTN1, CLTB, CLTC, CMAS, CMIP, CMPK1, CMTR1, CNEP1R1, CNIH1, CNIH2, CNNM3, CNOT6, CNPPD1, CNTNAP1, CNTRL, COASY, COG1, COL22A1, COL23A1, COLEC11, COPB2, COPRS, COPS3, COPS4, COPS5, COPS7B, COPZ2, COQ5, CORIN, COX16, COX7A2, CPLANE1, CPNE1, CPNE8, CPSF2, CPSF7, CPT1B, CPXM1, CRACD, CRAMP1, CRAT, CREB1, CREBBP, CREBZF, CRYBG3, CRYL1, CSE1L, CSNK1A1, CSNK1G1, CSNK1G3, CSNK2A1, CSTPP1, CTBS, CTDSP2, CTDSPL, CTNNA2, CTNNAL1, CTNND1, CTSB, CTTN, CUL7, CUL9, CUTC, CUX2, CWF19L1, CX3CL1, CXXC1, CYB5R1, CYFIP1, CZIB, DAGLA, DAGLB, DAP3, DAPK1, DAPK3, DARS1, DARS2, DAZAP1, DBF4, DBF4B, DCAF10, DCAF11, DCAF17, DCAF6, DCAF7, DCAF8, DCTD, DCTN1, DCTN3, DCTN4, DCUN1D2, DCUN1D4, DDHD1, DDR1, DDX11, DDX21, DDX27, DDX3Y, DDX42, DEAF1, DENND5A, DENND6A, DERA, DERL2, DESI1, DGCR2, DGCR6L, DGKG, DGLUCY, DHFR, DHRS12, DHX34, DHX38, DHX57, DIAPH3, DICER1, DIP2A, DIP2B, DIP2C, DKC1, DLD, DLG5, DLGAP5, DMAC2, DMTN, DMWD, DMXL2, DNA2, DNAAF2, DNAJC13, DNAJC19, DNAJC2, DNAJC21, DNAJC5, DNAJC7, DNAJC8, DNAJC9, DNALI1, DNM1, DNM1L, DNM2, DNMT1, DNMT3B, DOCK4, DOCK6, DOCK7, DOLPP1, DOT1L, DPH3, DPH7, DPP9, DPY19L4, DPYSL4, DRAM2, DRD2, DST, DSTN, DSTYK, DTNB, DTX2, DUS2, DVL1, DYM, DYNC1I2, DYNC1LI2, DYNLL2, DYRK2, DYRK3, DYRK4, DZIP1, EAF1, EARS2, EBF3, ECI1, ECT2, EDC4, EDEM2, EDRF1, EED, EEF1D, EEF2KMT, EEFSEC, EFCAB14, EFTUD2, EGLN1, EHMT1, EHMT2, EI24, EIF1AY, EIF2AK1, EIF2AK4, EIF2B5, EIF2S2, EIF3C, EIF4E2, EIF4G2, EIF4H, EIF5B, ELAPOR2, ELK1, ELMO2, ELN, ELOVL1, ELP1, ELP2, EMC2, EMC3, EMC9, EMILIN1, EML1, EML2, EML3, EML6, EMP3, EMSY, ENAH, ENGASE, ENO3, ENOPH1, ENOX1, EP400, EPB41, EPB41L1, EPN1, EPRS1, ERC1, ERCC1, ERCC8, ERGIC1, ERGIC3, ERLEC1, ESD, ESYT1, ETHE1, ETV4, EVI5L, EVL, EXO1, EXOSC2, EXOSC3, EXTL2, EYA1, EYA3, EYA4, EZH1, EZH2, FADS2, FAIM2, FAM163A, FAM163B, FAM171A1, FAM184A, FAM204A, FAM234A, FAN1, FANCA, FANCD2, FANCM, FARSB, FASTK, FASTKD1, FAXDC2, FBLN1, FBXL20, FBXL4, FBXO25, FBXO3, FBXO38, FBXO7, FBXO9, FCHSD2, FECH, FERMT2, FERRY3, FGFR1, FH, FHIP2B, FHL1, FHOD3, FIBP, FIP1L1, FKBP15, FLII, FLNA, FLNB, FLNC, FLVCR1, FLYWCH1, FLYWCH2, FMR1, FNBP4, FNTB, FOXJ3, FOXK2, FOXN2, FOXN4, FOXO3, FRAS1, FRMD8, FRS3, FRY, FRYL, FSD1L, FSTL4, FUBP1, FUBP3, FURIN, FXYD5, FYTTD1, FZR1, GAA, GAB1, GABARAPL2, GABPB1, GAK, GALE, GALNT6, GANC, GAPVD1, GART, GATAD2A, GATC, GATD1, GBF1, GCDH, GCN1, GDI2, GDPD5, GEMIN2, GEMIN6, GEMIN8, GGCX, GGT7, GID8, GINM1, GLOD4, GLRX3, GLT8D1, GLYR1, GMIP, GMPR2, GNA12, GNE, GNL2, GNPDA1, GOLGA2, GOLGA4, GOLGA8A, GOLGA8B, GOLIM4, GOLM2, GOLPH3, GORASP1, GOSR1, GOT1, GPAA1, GPATCH4, GPBP1, GPC6, GPCPD1, GPHN, GRAMD1A, GRAMD4, GRID1, GRPEL2, GSK3B, GSS, GSTK1, GSTM3, GSTT2B, GTF2H2C, GTF2I, GTF2IRD1, GTF3A, GTPBP1, GTPBP6, GULP1, GUSB, HACD3, HACL1, HACL2, HADHB, HAGH, HARS2, HAUS4, HAUS7, HBS1L, HDAC1, HDAC10, HDAC3, HDAC4, HDAC5, HDAC7, HDAC9, HDDC2, HDGF, HDHD2, HDIP1, HECTD4, HEMK2, HEXA, HGS, HIBCH, HIC2, HINFP, HINT1, HIRA, HK1, HMBOX1, HMGB1, HMGCR, HMGN4, HMGXB4, HMMR, HNRNPA1, HNRNPA2B1, HNRNPA3, HNRNPD, HNRNPH3, HNRNPK, HNRNPM, HNRNPUL2, HPCAL1, HPS4, HR, HRAS, HROB, HSD17B14, HSD17B4, HSD17B7, HSF1, HSP90B1, HUWE1, IARS1, IDH3A, IDI1, IDNK, IDS, IFNGR2, IFT122, IFT172, IFT27, IFT46, IFT52, IGDCC4, IGSF9B, IKBKB, IL17RC, ILF3, IMPDH1, IMPDH2, INCENP, INIP, INO80E, INTS10, INTS8, IPO13, IPO7, IPO8, IPO9, IQCB1, IQGAP3, IQSEC1, ISCU, ITGB1, ITGB3BP, ITPR1, IVNS1ABP, IWS1, JAG2, JAM3, JKAMP, JMJD1C, JPH4, JPT1, JPT2, KANSL1, KANSL3, KAT5, KAT7, KATNA1, KATNBL1, KBTBD2, KBTBD3, KCNH4, KCNH8, KCNT2, KCTD10, KCTD3, KDM4B, KHDRBS3, KIAA0319L, KIDINS220, KIF1A, KIF1B, KIF20A, KIF21A, KIF23, KIF26B, KIF2C, KIFC1, KIZ, KLHDC10, KLHL2, KLHL20, KLHL42, KMT2A, KMT2E, KMT5A, KNOP1, KNTC1, KPNA5, KRIT1, KRR1, KTN1, L1CAM, L3MBTL2, L3MBTL4, LAMA5, LAMB1, LAMP5, LAMTOR3, LARS2, LATS1, LCLAT1, LDLRAD3, LETMD1, LGALS8, LGR5, LIAS, LIMCH1, LIX1L, LMAN2L, LMBR1, LMBR1L, LONP1, LPIN1, LRCH3, LRP3, LRP8, LRPPRC, LRRC28, LRRC40, LRRC75B, LRRCC1, LRRFIP1, LRRFIP2, LRSAM1, LSG1, LSM1, LSM14A, LSS, LTA4H, LTAP1, LTBP4, LUC7L, LYPLA1, LZTFL1, LZTR1, MACF1, MACROH2A2, MAD1L1, MAGED4, MAGED4B, MAGI3, MAGOH, MAN1B1, MANBA, MAP2, MAP2K7, MAP3K3, MAP3K7, MAP4K4, MAP7, MAP7D1, MAPDA, MAPK12, MAPK3, MAPK9, MARCHF6, MARK2, MARK3, MARK4, MARVELD1, MAST1, MAVS, MBD1, MBTPS1, MCF2L, MCL1, MCM3, MCUR1, MDM4, MECR, MED1, MED15, MED16, MED17, MED23, MED25, MED31, MEF2A, MEIS1, MEIS2, METTL1, METTL13, METTL14, METTL15, METTL16, METTL22, MEX3B, MFN2, MFSD8, MGAT5B, MGRN1, MGST2, MIA2, MIA3, MICAL3, MICOS10, MICU2, MIDN, MIER2, MIGA2, MINDY3, MINK1, MINPP1, MIOS, MITD1, MKKS, MKNK1, MKRN2, MKS1, MLLT10, MLST8, MLXIP, MMS19, MMS22L, MNAT1, MORF4L1, MOSPD1, MPDZ, MPG, MPHOSPH9, MPI, MPP3, MPRIP, MRPL13, MRPL3, MRPL30, MRPL39, MRPL47, MRPS25, MRPS5, MSANTD3-TMEFF1, MSH5, MTCH1, MTCH2, MTERF3, MTF2, MTHFD2, MTHFD2L, MTIF3, MTMR12, MTMR14, MTMR3, MTNAP1, MTO1, MTR, MTRR, MTURN, MXI1, MYCBP2, MYEF2, MYL6, MYLIP, MYNN, MYO18A, MYO19, MYO6, MYO9A, MYRIP, MYSM1, MYT1, MYT1L, NAA20, NAA25, NAALAD2, NAB2, NADK, NAGA, NAGLU, NALF1, NAPRT, NARS2, NASP, NAV1, NBAS, NBDY, NBPF11, NBPF14, NBPF9, NBR1, NCAM1, NCAPD3, NCAPG, NCAPG2, NCKAP5L, NCOA1, NCOA2, NCOA5, NCOA7, NCOR1, NCOR2, NCS1, NCSTN, NDC1, NDFIP2, NDRG3, NDUFA10, NDUFA11, NDUFA13, NDUFAF4, NDUFB1, NEK1, NEK3, NELL1, NEMP1, NEU3, NEURL4, NF2, NFASC, NFAT5, NFATC4, NFE2L1, NFU1, NGLY1, NHERF1, NHP2, NIFK, NIPSNAP1, NIPSNAP2, NIPSNAP3B, NLRX1, NME1, NME7, NMRAL1, NMT2, NOC4L, NOL11, NOVA1, NPIPA1, NPIPA5, NPIPA9, NPIPB12, NPLOC4, NPM1, NPM3, NQO1, NQO2, NR2C2, NRCAM, NRXN2, NSG1, NSMCE1, NSMCE2, NTAQ1, NUB1, NUDT5, NUF2, NUMA1, NUMB, NUP153, NUP210, NUP43, NUP50, NUP98, NUS1, NUSAP1, NVL, OCEL1, OFD1, OGDH, OGDHL, OGT, OLA1, OS9, OSBPL3, OSBPL5, OSER1, OTUD3, OTUD5, OTULIN, OTULINL, OXCT1, OXR1, OXSR1, P2RX4, P2RX7, P3H4, PABPC1, PACC1, PACSIN2, PAM, PAN2, PANK1, PANX1, PAPOLA, PAQR3, PARD3, PARG, PARL, PARN, PARP6, PARVB, PATL1, PBDC1, PBRM1, PBX1, PBX3, PCK2, PCMT1, PCNX3, PCSK1N, PCSK7, PDCL, PDE9A, PDHB, PDLIM2, PDP1, PDPK1, PDPR, PDS5A, PELI1, PEPD, PEX14, PEX16, PEX19, PEX5, PFDN6, PFKL, PFKP, PGAP1, PGPEP1, PGS1, PHACTR4, PHC2, PHF1, PHF20L1, PHF21A, PHF6, PHLDB1, PHPT1, PHTF2, PHYKPL, PICK1, PIEZO1, PIGT, PIGX, PIK3C2A, PIK3IP1, PIKFYVE, PIMREG, PIP4P2, PIP5K1A, PIP5K1C, PITHD1, PKD2, PKIG, PKMYT1, PKP4, PLA2G6, PLAT, PLD3, PLEC, PLEKHB2, PLEKHH3, PLK4, PLPPR4, PLRG1, PLSCR3, PLXNB1, PML, PMS1, PNPLA6, PODXL, POFUT1, POGZ, POLB, POLDIP3, POLE, POLE2, POLG, POLK, POLQ, POLR2B, POMT1, POMT2, POP4, POT1, PPA2, PPDPF, PPFIA1, PPHLN1, PPIL2, PPIP5K2, PPM1E, PPOX, PPP1R13B, PPP1R2, PPP1R35, PPP2R3C, PPP2R5A, PPP2R5B, PPP2R5C, PPP2R5D, PPP2R5E, PPP3CC, PPP4R1, PPP4R3B, PPP6R2, PPP6R3, PRC1, PRDM15, PREPL, PRKAB1, PRKAR2A, PRKAR2B, PRKCA, PRKCSH, PRMT9, PRP4K, PRPF3, PRPF38B, PRPF39, PRRC2B, PRUNE2, PRXL2C, PSAP, PSAT1, PSD, PSIP1, PSMA4, PSMC5, PSMC6, PSMD6, PSMG4, PTCH1, PTDSS1, PTEN, PTGES2, PTGR1, PTGR2, PTK2, PTP4A2, PTP4A3, PTPMT1, PTPN13, PTPRA, PTPRF, PTPRN, PTPRU, PUM1, PUM2, PUS7, PXDN, PXK, PXMP4, QDPR, QRSL1, QSOX1, QTRT2, R3HCC1, R3HDM2, R3HDM4, RAB11B, RAB11FIP2, RAB14, RAB18, RAB22A, RAB23, RAB27A, RAB28, RAB2A, RAB35, RAB3IL1, RAB5A, RAB5C, RABGGTB, RAC1, RACK1, RAD51C, RAD51D, RAD52, RALGPS1, RALY, RAMP2, RAN, RANGAP1, RANGRF, RAPGEF6, RARG, RASA4B, RBBP6, RBFOX2, RBIS, RBL2, RBM10, RBM25, RBM26, RBM33, RBM38, RBM41, RBM5, RBMS3, RBSN, RBX1, RC3H2, RCC1, RCC2, RCE1, REC8, RELL2, RENBP, RET, RETSAT, RFC3, RFT1, RFWD3, RFXANK, RGS14, RHEBL1, RHOU, RIF1, RIMS2, RIMS3, RIPK2, RIT1, RLF, RMDN1, RNF10, RNF115, RNF121, RNF144A, RNF150, RNF216, RNF24, RNMT, ROBO1, RPA2, RPAP3, RPE, RPF2, RPH3A, RPL10, RPL23, RPL27A, RPL36A, RPL36AL, RPL7L1, RPLP0, RPLP1, RPLP2, RPN2, RPRD2, RPS21, RPS6KA2, RPS6KA6, RPS6KB2, RPS6KC1, RPS6KL1, RPTOR, RRBP1, RSRC1, RTF2, RTKN2, RTN3, RUBCN, RUFY1, RUMY3, RWDD2B, RXYLT1, SAC3D1, SAE1, SAP18, SAPCD2, SARNP, SART3, SATB1, SAV1, SBF1, SBNO1, SCAF11, SCG3, SCLT1, SCLY, SCMH1, SCML2, SCN3B, SCN8A, SCRIB, SDF2, SDHA, SEC11A, SEC11C, SEC22B, SEC24C, SEC31A, SECISBP2L, SELENOF, SELENOI, SELENON, SEMA6A, SEMA6C, SENP1, SENP6, SEPTIN10, SEPTIN3, SERAC1, SERGEF, SERP2, SERTAD4, SESN3, SETD3, SETD4, SETD5, SETD6, SETX, SF3B1, SF3B3, SFI1, SFT2D1, SGCE, SGIP1, SGSM2, SH2B2, SH3BP1, SH3BP2, SH3GLB2, SH3PXD2A, SH3YL1, SHANK1, SHANK3, SHARPIN, SHF, SHLD2, SHMT1, SIK3, SIKE1, SIPA1L2, SKIC2, SLAIN2, SLC10A7, SLC18B1, SLC20A2, SLC25A23, SLC25A40, SLC25A51, SLC29A2, SLC30A5, SLC30A6, SLC35A3, SLC35B1, SLC35E2B, SLC36A4, SLC37A4, SLC38A1, SLC38A10, SLC38A2, SLC39A4, SLC41A1, SLC41A3, SLC44A2, SLC4A1AP, SLC4A7, SLC5A6, SLC6A2, SLC6A6, SLC71A2, SLC7A11, SLC7A2, SLC7A6, SLCO4A1, SLMAP, SLTM, SMAD9, SMARCA1, SMARCC2, SMARCD3, SMARCE1, SMC1A, SMC3, SMC5, SMC6, SMG5, SMG7, SMN1, SMN2, SNAP23, SNAP91, SNAPC4, SNRNP25, SNRPA1, SNRPB, SNRPN, SNX14, SNX19, SNX6, SNX7, SOCS7, SORBS3, SORCS1, SORD, SOS1, SPAG9, SPATA7, SPATS2L, SPECC1L, SPG11, SPIDR, SPIRE2, SPNS1, SPOUT1, SPTBN2, SRC, SRCAP, SRCIN1, SREBF2, SRP14, SRPK1, SRRM1, SRRM2, SRSF1, SRSF10, SRSF7, SS18, SSBP2, SSBP4, SSH1, ST3GAL3, ST3GAL6, ST6GALNAC4, ST7, ST7L, STAG2, STAP2, STARD3NL, STARD4, STAT1, STAT5B, STIM2, STK11, STK25, STK32C, STK39, STK4, STMN4, STOX2, STRADA, STRAP, STRN4, STX16, STYXL1, SUGCT, SUGP2, SULT4A1, SUN2, SUPT20H, SUPT5H, SV2A, SV2C, SVOP, SYNE2, SYNRG, TAF15, TAF1D, TAF2, TAF6, TAMM41, TANC1, TANC2, TAOK2, TAPT1, TARBP1, TARBP2, TARS1, TARS2, TASOR, TBC1D10B, TBC1D13, TBC1D15, TBC1D31, TBC1D5, TBC1D7, TBC1D9B, TBCD, TBCK, TBK1, TBKBP1, TBL1X, TCEAL8, TCERG1, TCF25, TCIRG1, TCTN3, TDP1, TDRD3, TEAD1, TEAD3, TENM3, TENT2, TEX261, TEX30, TFG, THBS3, THEM4, THOC2, THOC3, THUMPD2, TIA1, TIAL1, TIMM50, TJAP1, TKFC, TLCD3B, TLE3, TLK2, TM2D3, TMCO6, TMEM119, TMEM120A, TMEM132A, TMEM143, TMEM145, TMEM147, TMEM161B, TMEM167A, TMEM167B, TMEM179B, TMEM184B, TMEM185A, TMEM209, TMEM219, TMEM222, TMEM234, TMEM237, TMEM39A, TMEM39B, TMEM50B, TMEM63B, TMEM64, TMEM70, TMEM94, TMSB15B, TMTC4, TNIK, TNK2, TNPO2, TNRC18, TNRC6A, TNRC6C, TOM1L2, TOMM20, TOMM34, TOMM70, TOP2A, TOP2B, TOPORS, TP53BP1, TP53I13, TPCN1, TPM3, TPP2, TRAF3, TRAK2, TRAPPC2, TRAPPC6B, TRIM33, TRIM44, TRIM5, TRIM65, TRIM67, TRIP10, TRIP13, TRMO, TRMT1L, TRMT2B, TRMU, TRNAU1AP, TRPC4AP, TRPT1, TSC1, TSG101, TSNAX, TSPAN18, TSPAN5, TTC14, TTC17, TTC19, TTC3, TTC38, TTC5, TTC7A, TTC8, TTC9C, TTI2, TTLL5, TTYH3, TUB, TUBD1, TUBG2, TUBGCP3, TUFT1, TULP3, TUT4, TWF1, TXLNG, TXNDC5, TXNL1, TYW1, U2AF1L4, U2AF2, UAP1, UBAC2, UBAP2L, UBE2A, UBE2D1, UBE2F, UBE2Q1, UBE2S, UBE3B, UBN1, UBOX5, UBP1, UBR7, UBTF, UBXN2A, UCHL1, UCK2, UFC1, UGP2, UNC119B, UNC13A, UNC5B, UNC5C, UQCC1, UQCC2, USP10, USP15, USP22, USP24, USP32, USP33, USP4, USP42, USP54, USP7, USP8, UTP11, VAV2, VDAC3, VEZF1, VKORC1L1, VMA12, VPS35L, VPS36, VPS37B, VPS39, VPS52, VPS54, VRK1, VRK3, VTA1, VTI1A, WAC, WASHC2A, WASHC2C, WBP2, WDFY3, WDR17, WDR26, WDR27, WDR35, WDR74, WDR77, WDR82, WDR90, WNT3, WRN, WSB1, WT1, XPA, XPNPEP1, XPOT, XPR1, XRCC5, XRCC6, YARS1, YBEY, YDJC, YIPF1, YIPF2, YJU2B, YWHAB, YWHAE, YWHAQ, ZBTB43, ZC3H13, ZC3H18, ZC3H7A, ZC3H7B, ZCCHC17, ZDBF2, ZDHHC3, ZDHHC5, ZDHHC6, ZFAND1, ZFAND4, ZFP69B, ZFYVE16, ZFYVE27, ZFYVE9, ZGRF1, ZKSCAN7, ZMAT5, ZMIZ2, ZMPSTE24, ZMYM1, ZMYM4, ZMYND11, ZMYND8, ZNF134, ZNF207, ZNF227, ZNF232, ZNF248, ZNF275, ZNF317, ZNF326, ZNF346, ZNF410, ZNF445, ZNF461, ZNF496, ZNF507, ZNF512, ZNF516, ZNF558, ZNF586, ZNF618, ZNF621, ZNF669, ZNF7, ZNF711, ZNF727, ZNF76, ZNF770, ZNF821, ZNF853, ZNF875, ZNF91, ZNG1A, ZNG1B, ZNG1E, ZNG1F, ZSWIM8, ZUP1
Column: 401_2021_2340_MOESM1_ESM.xlsx-ST3_Differential_Splicing-gene

Genes (1916): AACS, ABCA3, ABCA7, ABCB6, ABCC1, ABCD4, ABHD14B, ABI1, ABI2, ABL2, ABLIM1, ABRAXAS1, ACACA, ACADVL, ACAP2, ACBD3, ACBD5, ACE, ACIN1, ACLY, ACOT2, ACSS2, ACTR1A, ACVR1B, ADAM10, ADAM12, ADAMTS13, ADAMTS9, ADAMTSL2, ADCK1, ADCY3, ADCY6, ADD3, ADGRA2, ADGRB2, ADGRB3, ADGRL1, ADIPOR2, ADK, ADSL, ADSS2, AFAP1, AFF4, AFG2B, AGAP1, AGO2, AGPAT2, AGPAT5, AGPS, AGRN, AGTPBP1, AHCYL1, AIDA, AIFM1, AK2, AKAP11, AKAP13, AKIP1, AKR1A1, AKT1, ALCAM, ALDH18A1, ALG13, ALG2, ALG3, ALG5, ALK, ALKBH1, ALKBH2, ALKBH6, ALKBH8, AMBRA1, AMMECR1L, ANAPC1, ANAPC5, ANGEL2, ANK1, ANK2, ANKHD1, ANKMY2, ANKRD13D, ANKRD28, ANKRD44, ANKRD9, ANLN, ANP32E, ANXA11, ANXA2, ANXA6, AP1AR, AP1B1, AP1G2, AP2A2, AP3M2, APBA2, APBB2, APH1B, API5, APLP1, APLP2, APMAP, ARAP1, ARAP3, ARB2A, ARFGAP1, ARFGAP3, ARFIP2, ARGLU1, ARHGAP11A, ARHGAP17, ARHGAP22, ARHGAP23, ARHGAP33, ARHGEF1, ARHGEF11, ARHGEF12, ARHGEF2, ARHGEF40, ARHGEF7, ARID1B, ARL1, ARL2, ARL5B, ARMC10, ARMCX6, ARNT, ARPC2, ARPC4, ARPIN-AP3S2, ARRB2, ARRDC3, ARVCF, AS3MT, ASAP1, ASAP2, ASB8, ASF1B, ASH2L, ASIC1, ASL, ASPH, ASRGL1, ASS1, ATAD1, ATAD2B, ATF2, ATG10, ATG16L1, ATG4B, ATG5, ATP11B, ATP13A3, ATP5F1C, ATP5MF, ATP5MJ, ATP6V0A1, ATP6V0B, ATP6V1B1, ATP6V1F, ATP6V1H, ATP7A, ATP8A1, ATP8B2, ATPSCKMT, ATXN1L, ATXN2, ATXN3, ATXN7, AUH, AUP1, AVL9, AXIN1, B3GALNT1, B3GALNT2, B3GAT1, B4GALNT1, B4GALNT4, BABAM2, BACH2, BAG1, BAG6, BAHCC1, BANP, BARD1, BAZ1A, BCAN, BCAS4, BCAT1, BCCIP, BCL9L, BCLAF1, BCORL1, BDH2, BEGAIN, BEST1, BICC1, BIN1, BIN3, BIRC6, BLOC1S5, BLTP2, BLTP3B, BNIP1, BOD1L1, BOLA3, BPNT1, BPNT2, BPTF, BRD2, BRD7, BRD8, BRF1, BRIP1, BRK1, BRSK2, BSCL2, BSG, BTBD10, BTBD2, BTBD3, BTF3L4, BTG3, BTN3A2, BUD23, C1QBP, C1orf50, C1orf52, C21orf58, C5orf63, CABIN1, CACHD1, CACNA2D2, CACNG7, CACTIN, CAD, CALM2, CAMK2G, CAMKK2, CAPN2, CAPN7, CAPZA1, CARMIL3, CARS2, CASP2, CASP3, CAST, CBARP, CBLB, CBS, CBX2, CBY1, CC2D1B, CCAR1, CCDC188, CCDC25, CCDC57, CCDC77, CCDC88A, CCDC90B, CCHCR1, CCM2, CCND3, CCNDBP1, CCNF, CCNJ, CCNK, CCNT1, CCNYL1, CCP110, CCT5, CCZ1, CD46, CD47, CD59, CDC123, CDC16, CDC25A, CDC25B, CDC42BPA, CDC42SE2, CDC45, CDCA2, CDCA7, CDIN1, CDK11A, CDK11B, CDK5, CDK5RAP2, CDK5RAP3, CDKAL1, CDKN3, CDR2, CELF3, CELSR3, CENATAC, CENPE, CENPF, CENPH, CENPK, CEP152, CEP164, CEP170B, CEP250, CEP290, CEP295, CEP350, CEP43, CEP57, CEP68, CEP70, CEP78, CEP95, CERS2, CERS6, CFAP20DC, CGREF1, CHD1, CHD1L, CHD2, CHD6, CHEK1, CHEK2, CHFR, CHGB, CHN1, CHORDC1, CHP1, CHPF2, CHRM3, CHRNA3, CHTF18, CHUK, CIAO2A, CIP2A, CKAP5, CLASP1, CLASP2, CLCN3, CLCN6, CLCN7, CLIP2, CLK1, CLK4, CLN3, CLSTN1, CLTB, CLTC, CMAS, CMIP, CMPK1, CMTR1, CNEP1R1, CNIH1, CNIH2, CNNM3, CNOT6, CNPPD1, CNTNAP1, CNTRL, COASY, COG1, COL22A1, COL23A1, COLEC11, COPB2, COPRS, COPS3, COPS4, COPS5, COPS7B, COPZ2, COQ5, CORIN, COX16, COX7A2, CPLANE1, CPNE1, CPNE8, CPSF2, CPSF7, CPT1B, CPXM1, CRACD, CRAMP1, CRAT, CREB1, CREBBP, CREBZF, CRYBG3, CRYL1, CSE1L, CSNK1A1, CSNK1G1, CSNK1G3, CSNK2A1, CSTPP1, CTBS, CTDSP2, CTDSPL, CTNNA2, CTNNAL1, CTNND1, CTSB, CTTN, CUL7, CUL9, CUTC, CUX2, CWF19L1, CX3CL1, CXXC1, CYB5R1, CYFIP1, CZIB, DAGLA, DAGLB, DAP3, DAPK1, DAPK3, DARS1, DARS2, DAZAP1, DBF4, DBF4B, DCAF10, DCAF11, DCAF17, DCAF6, DCAF7, DCAF8, DCTD, DCTN1, DCTN3, DCTN4, DCUN1D2, DCUN1D4, DDHD1, DDR1, DDX11, DDX21, DDX27, DDX3Y, DDX42, DEAF1, DENND5A, DENND6A, DERA, DERL2, DESI1, DGCR2, DGCR6L, DGKG, DGLUCY, DHFR, DHRS12, DHX34, DHX38, DHX57, DIAPH3, DICER1, DIP2A, DIP2B, DIP2C, DKC1, DLD, DLG5, DLGAP5, DMAC2, DMTN, DMWD, DMXL2, DNA2, DNAAF2, DNAJC13, DNAJC19, DNAJC2, DNAJC21, DNAJC5, DNAJC7, DNAJC8, DNAJC9, DNALI1, DNM1, DNM1L, DNM2, DNMT1, DNMT3B, DOCK4, DOCK6, DOCK7, DOLPP1, DOT1L, DPH3, DPH7, DPP9, DPY19L4, DPYSL4, DRAM2, DRD2, DST, DSTN, DSTYK, DTNB, DTX2, DUS2, DVL1, DYM, DYNC1I2, DYNC1LI2, DYNLL2, DYRK2, DYRK3, DYRK4, DZIP1, EAF1, EARS2, EBF3, ECI1, ECT2, EDC4, EDEM2, EDRF1, EED, EEF1D, EEF2KMT, EEFSEC, EFCAB14, EFTUD2, EGLN1, EHMT1, EHMT2, EI24, EIF1AY, EIF2AK1, EIF2AK4, EIF2B5, EIF2S2, EIF3C, EIF4E2, EIF4G2, EIF4H, EIF5B, ELAPOR2, ELK1, ELMO2, ELN, ELOVL1, ELP1, ELP2, EMC2, EMC3, EMC9, EMILIN1, EML1, EML2, EML3, EML5, EML6, EMP3, EMSY, ENAH, ENGASE, ENO3, ENOPH1, ENOX1, EP400, EPB41, EPB41L1, EPN1, EPRS1, ERC1, ERCC1, ERCC8, ERGIC1, ERGIC3, ERLEC1, ESD, ESYT1, ETHE1, ETV4, EVI5L, EVL, EXO1, EXOSC2, EXOSC3, EXTL2, EYA1, EYA3, EYA4, EZH1, EZH2, FADS2, FAIM2, FAM163A, FAM163B, FAM171A1, FAM184A, FAM204A, FAM234A, FAN1, FANCA, FANCD2, FANCM, FARSB, FASTK, FASTKD1, FAXDC2, FBLN1, FBXL20, FBXL4, FBXO25, FBXO3, FBXO38, FBXO7, FBXO9, FCHSD2, FECH, FERMT2, FERRY3, FGFR1, FH, FHIP2B, FHL1, FHOD3, FIBP, FIP1L1, FKBP15, FLII, FLNA, FLNB, FLNC, FLVCR1, FLYWCH1, FLYWCH2, FMR1, FNBP4, FNTB, FOXJ3, FOXK2, FOXN2, FOXN4, FOXO3, FRAS1, FRMD8, FRS3, FRY, FRYL, FSD1L, FSTL4, FUBP1, FUBP3, FURIN, FXYD5, FYTTD1, FZR1, GAA, GAB1, GABARAPL2, GABPB1, GAK, GALE, GALNT6, GANC, GAPVD1, GART, GATAD2A, GATC, GATD1, GBF1, GCDH, GCN1, GDI2, GDPD5, GEMIN2, GEMIN6, GEMIN8, GGCX, GGT7, GID8, GINM1, GLOD4, GLRX3, GLT8D1, GLYR1, GMIP, GMPR2, GNA12, GNE, GNL2, GNPDA1, GOLGA2, GOLGA4, GOLGA8A, GOLGA8B, GOLIM4, GOLM2, GOLPH3, GORASP1, GOSR1, GOT1, GPAA1, GPATCH4, GPBP1, GPC6, GPCPD1, GPHN, GRAMD1A, GRAMD4, GRID1, GRPEL2, GSK3B, GSS, GSTK1, GSTM3, GSTT2B, GTF2H2C, GTF2I, GTF2IRD1, GTF3A, GTPBP1, GTPBP6, GULP1, GUSB, HACD3, HACL1, HACL2, HADHB, HAGH, HARS2, HAUS4, HAUS7, HBS1L, HDAC1, HDAC10, HDAC3, HDAC4, HDAC5, HDAC7, HDAC9, HDDC2, HDGF, HDHD2, HDIP1, HECTD4, HEMK2, HEXA, HGS, HIBCH, HIC2, HINFP, HINT1, HIRA, HK1, HMBOX1, HMGB1, HMGCR, HMGN4, HMGXB4, HMMR, HNRNPA1, HNRNPA2B1, HNRNPA3, HNRNPD, HNRNPH3, HNRNPK, HNRNPM, HNRNPUL2, HPCAL1, HPS4, HR, HRAS, HROB, HSD17B14, HSD17B4, HSD17B7, HSF1, HSP90B1, HUWE1, IARS1, IDH3A, IDI1, IDNK, IDS, IFNGR2, IFT122, IFT172, IFT27, IFT46, IFT52, IGDCC4, IGSF9B, IKBKB, IL17RC, ILF3, IMPDH1, IMPDH2, INCENP, INIP, INO80E, INTS10, INTS8, IPO13, IPO7, IPO8, IPO9, IQCB1, IQGAP3, IQSEC1, ISCU, ITGB1, ITGB3BP, ITPR1, IVNS1ABP, IWS1, JAG2, JAM3, JKAMP, JMJD1C, JPH4, JPT1, JPT2, KANSL1, KANSL3, KAT5, KAT7, KATNA1, KATNBL1, KBTBD2, KBTBD3, KCNH4, KCNH8, KCNT2, KCTD10, KCTD3, KDM4B, KHDRBS3, KIAA0319L, KIDINS220, KIF1A, KIF1B, KIF20A, KIF21A, KIF23, KIF26B, KIF2C, KIFC1, KIZ, KLHDC10, KLHL2, KLHL20, KLHL42, KMT2A, KMT2E, KMT5A, KNOP1, KNTC1, KPNA5, KRIT1, KRR1, KTN1, L1CAM, L3MBTL2, L3MBTL4, LAMA5, LAMB1, LAMP5, LAMTOR3, LARS2, LATS1, LCLAT1, LDLRAD3, LETMD1, LGALS8, LGR5, LIAS, LIMCH1, LIX1L, LMAN2L, LMBR1, LMBR1L, LOC102724560, LONP1, LPIN1, LRCH3, LRP3, LRP8, LRPPRC, LRRC28, LRRC40, LRRC75B, LRRCC1, LRRFIP1, LRRFIP2, LRSAM1, LSG1, LSM1, LSM14A, LSS, LTA4H, LTAP1, LTBP4, LUC7L, LYPLA1, LZTFL1, LZTR1, MACF1, MACROH2A2, MAD1L1, MAGED4, MAGED4B, MAGI3, MAGOH, MAN1B1, MANBA, MAP2, MAP2K7, MAP3K3, MAP3K7, MAP4K4, MAP7, MAP7D1, MAPDA, MAPK12, MAPK3, MAPK9, MARCHF6, MARK2, MARK3, MARK4, MARS1, MARVELD1, MAST1, MAVS, MBD1, MBTPS1, MCF2L, MCL1, MCM3, MCUR1, MDM4, MECR, MED1, MED15, MED16, MED17, MED23, MED25, MED31, MEF2A, MEIS1, MEIS2, METTL1, METTL13, METTL14, METTL15, METTL16, METTL22, MEX3B, MFN2, MFSD8, MGAT5B, MGRN1, MGST2, MIA2, MIA3, MICAL3, MICOS10, MICU2, MIDN, MIER2, MIGA2, MINDY3, MINK1, MINPP1, MIOS, MITD1, MKKS, MKNK1, MKRN2, MKS1, MLLT10, MLST8, MLXIP, MMS19, MMS22L, MNAT1, MORF4L1, MOSPD1, MPDZ, MPG, MPHOSPH9, MPI, MPP3, MPRIP, MRPL13, MRPL3, MRPL30, MRPL39, MRPL47, MRPS25, MRPS5, MSH5, MTCH1, MTCH2, MTERF3, MTF2, MTHFD2, MTHFD2L, MTIF3, MTMR12, MTMR14, MTMR3, MTNAP1, MTO1, MTR, MTRR, MTURN, MXI1, MYCBP2, MYEF2, MYL6, MYLIP, MYNN, MYO18A, MYO19, MYO6, MYO9A, MYRIP, MYSM1, MYT1, MYT1L, NAA20, NAA25, NAALAD2, NAB2, NADK, NAGA, NAGLU, NALF1, NAPRT, NARS2, NASP, NAV1, NBAS, NBDY, NBPF11, NBPF14, NBPF9, NBR1, NCAM1, NCAPD3, NCAPG, NCAPG2, NCKAP5L, NCOA1, NCOA2, NCOA5, NCOA7, NCOR1, NCOR2, NCS1, NCSTN, NDC1, NDFIP2, NDRG3, NDUFA10, NDUFA11, NDUFA13, NDUFAF4, NDUFB1, NEK1, NEK3, NELL1, NEMP1, NEU3, NEURL4, NF2, NFASC, NFAT5, NFATC4, NFE2L1, NFU1, NGLY1, NHERF1, NHP2, NIFK, NIPSNAP1, NIPSNAP2, NIPSNAP3B, NLRX1, NME1, NME7, NMRAL1, NMT2, NOC4L, NOL11, NOVA1, NPIPA1, NPIPA5, NPIPA9, NPIPB12, NPLOC4, NPM1, NPM3, NQO1, NQO2, NR2C2, NRCAM, NRXN2, NSG1, NSMCE1, NSMCE2, NTAQ1, NUB1, NUDT5, NUF2, NUMA1, NUMB, NUP153, NUP210, NUP43, NUP50, NUP98, NUS1, NUSAP1, NVL, OCEL1, OFD1, OGDH, OGDHL, OGT, OLA1, OS9, OSBPL3, OSBPL5, OSER1, OTUD3, OTUD5, OTULIN, OTULINL, OXCT1, OXR1, OXSR1, P2RX4, P2RX7, P3H4, PABPC1, PACC1, PACSIN2, PAM, PAN2, PANK1, PANX1, PAPOLA, PAQR3, PARD3, PARG, PARL, PARN, PARP6, PARVB, PATL1, PBDC1, PBRM1, PBX1, PBX3, PCK2, PCMT1, PCNX3, PCSK1N, PCSK7, PDCL, PDE9A, PDHB, PDLIM2, PDP1, PDPK1, PDPR, PDS5A, PELI1, PEPD, PEX14, PEX16, PEX19, PEX5, PFDN6, PFKL, PFKP, PGAP1, PGPEP1, PGS1, PHACTR4, PHC2, PHF1, PHF20L1, PHF21A, PHF6, PHLDB1, PHPT1, PHTF2, PHYKPL, PICK1, PIEZO1, PIGT, PIGX, PIK3C2A, PIK3IP1, PIKFYVE, PIMREG, PIP4P2, PIP5K1A, PIP5K1C, PITHD1, PKD2, PKIG, PKMYT1, PKP4, PLA2G6, PLAT, PLD3, PLEC, PLEKHB2, PLEKHH3, PLK4, PLPPR4, PLRG1, PLSCR3, PLXNB1, PML, PMS1, PNPLA6, PODXL, POFUT1, POGZ, POLB, POLDIP3, POLE, POLE2, POLG, POLK, POLQ, POLR2B, POMT1, POMT2, POP4, POT1, PPA2, PPDPF, PPFIA1, PPHLN1, PPIL2, PPIP5K2, PPM1E, PPOX, PPP1R13B, PPP1R2, PPP1R35, PPP2R3C, PPP2R5A, PPP2R5B, PPP2R5C, PPP2R5D, PPP2R5E, PPP3CC, PPP4R1, PPP4R3B, PPP6R2, PPP6R3, PRC1, PRDM15, PREPL, PRKAB1, PRKAR2A, PRKAR2B, PRKCA, PRKCSH, PRMT9, PRP4K, PRPF3, PRPF38B, PRPF39, PRUNE2, PRXL2C, PSAP, PSAT1, PSD, PSIP1, PSMA4, PSMC5, PSMC6, PSMD6, PSMG4, PTCH1, PTDSS1, PTEN, PTGES2, PTGR1, PTGR2, PTK2, PTP4A2, PTP4A3, PTPMT1, PTPN13, PTPRA, PTPRF, PTPRN, PTPRU, PUM1, PUM2, PUS7, PXDN, PXK, PXMP4, QDPR, QRSL1, QSOX1, QTRT2, R3HCC1, R3HDM2, R3HDM4, RAB11B, RAB11FIP2, RAB14, RAB18, RAB22A, RAB23, RAB27A, RAB28, RAB2A, RAB35, RAB3IL1, RAB5A, RAB5C, RABGGTB, RAC1, RACK1, RAD51C, RAD51D, RAD52, RALGPS1, RALY, RAMP2, RAN, RANGAP1, RANGRF, RAPGEF6, RARG, RASA4B, RBBP6, RBFOX2, RBIS, RBL2, RBM10, RBM25, RBM26, RBM33, RBM38, RBM41, RBM5, RBMS3, RBSN, RBX1, RC3H2, RCC1, RCC2, RCE1, REC8, RELL2, RENBP, RET, RETSAT, RFC3, RFT1, RFWD3, RFXANK, RGS14, RHEBL1, RHOU, RIF1, RIMS2, RIMS3, RIPK2, RIT1, RLF, RMDN1, RNF10, RNF115, RNF121, RNF144A, RNF150, RNF213, RNF216, RNF24, RNMT, ROBO1, RPA2, RPAP3, RPE, RPF2, RPH3A, RPL10, RPL23, RPL27A, RPL36A, RPL36AL, RPL7L1, RPLP0, RPLP1, RPLP2, RPN2, RPRD2, RPS21, RPS6KA2, RPS6KA6, RPS6KB2, RPS6KC1, RPS6KL1, RPTOR, RRBP1, RSRC1, RTF2, RTKN2, RTN3, RUBCN, RUFY1, RUMY3, RWDD2B, RXYLT1, SAC3D1, SAE1, SAP18, SAPCD2, SARNP, SART3, SATB1, SAV1, SBF1, SBNO1, SCAF11, SCG3, SCLT1, SCLY, SCMH1, SCML2, SCN3B, SCN8A, SCRIB, SDF2, SDHA, SEC11A, SEC11C, SEC22B, SEC24C, SEC31A, SECISBP2L, SELENOF, SELENOI, SELENON, SEMA6A, SEMA6C, SENP1, SENP6, SEPTIN10, SEPTIN3, SERAC1, SERGEF, SERP2, SERTAD4, SESN3, SETD3, SETD4, SETD5, SETD6, SETX, SF3B1, SF3B3, SFI1, SFT2D1, SGCE, SGIP1, SGSM2, SH2B2, SH3BP1, SH3BP2, SH3GLB2, SH3PXD2A, SH3YL1, SHANK1, SHANK3, SHARPIN, SHF, SHLD2, SHMT1, SIK3, SIKE1, SIPA1L2, SKIC2, SLAIN2, SLC10A7, SLC18B1, SLC20A2, SLC25A23, SLC25A40, SLC25A51, SLC29A2, SLC30A5, SLC30A6, SLC35A3, SLC35B1, SLC35E2B, SLC36A4, SLC37A4, SLC38A1, SLC38A10, SLC38A2, SLC39A4, SLC41A1, SLC41A3, SLC44A2, SLC4A1AP, SLC4A7, SLC5A6, SLC6A2, SLC6A6, SLC71A2, SLC7A11, SLC7A2, SLC7A6, SLCO4A1, SLMAP, SLTM, SMAD9, SMARCA1, SMARCC2, SMARCD3, SMARCE1, SMC1A, SMC3, SMC5, SMC6, SMG5, SMG7, SMN1, SMN2, SNAP23, SNAP91, SNAPC4, SNRNP25, SNRPA1, SNRPB, SNRPN, SNX14, SNX19, SNX6, SNX7, SOCS7, SORBS3, SORCS1, SORD, SOS1, SPAG9, SPATA7, SPATS2L, SPECC1L, SPG11, SPIDR, SPIRE2, SPNS1, SPOUT1, SPTBN2, SRC, SRCAP, SRCIN1, SREBF2, SRP14, SRPK1, SRRM1, SRRM2, SRSF1, SRSF10, SRSF7, SS18, SSBP2, SSBP4, SSH1, ST3GAL3, ST3GAL6, ST6GALNAC4, ST7, ST7L, STAG2, STAP2, STARD3NL, STARD4, STAT1, STAT5B, STIM2, STK11, STK25, STK32C, STK39, STK4, STMN4, STOX2, STRADA, STRAP, STRN4, STX16, STYXL1, SUGCT, SUGP2, SULT4A1, SUN2, SUPT20H, SUPT5H, SV2A, SV2C, SVOP, SYNE2, SYNRG, TAF15, TAF1D, TAF2, TAF6, TAFAZZIN, TAMM41, TANC1, TANC2, TAOK2, TAPT1, TARBP1, TARBP2, TARS1, TARS2, TASOR, TBC1D10B, TBC1D13, TBC1D15, TBC1D31, TBC1D5, TBC1D9B, TBCD, TBCK, TBK1, TBKBP1, TBL1X, TCEAL8, TCERG1, TCF25, TCIRG1, TCTN3, TDP1, TDRD3, TEAD1, TEAD3, TENM3, TENT2, TEX261, TEX30, TFG, THBS3, THEM4, THOC2, THOC3, THUMPD2, TIA1, TIAL1, TIMM50, TJAP1, TKFC, TLCD3B, TLE3, TLK2, TM2D3, TMCO6, TMEM119, TMEM120A, TMEM132A, TMEM143, TMEM145, TMEM147, TMEM161B, TMEM167A, TMEM167B, TMEM179B, TMEM184B, TMEM185A, TMEM209, TMEM219, TMEM222, TMEM234, TMEM237, TMEM39A, TMEM39B, TMEM50B, TMEM63B, TMEM64, TMEM70, TMEM94, TMSB15B, TMSB15C, TMTC4, TNIK, TNK2, TNPO2, TNRC18, TNRC6A, TNRC6C, TOM1L2, TOMM20, TOMM34, TOMM70, TOP2A, TOP2B, TOPORS, TP53BP1, TP53I13, TPCN1, TPM3, TPP2, TRAF3, TRAK2, TRAPPC2, TRAPPC6B, TRIM33, TRIM44, TRIM5, TRIM65, TRIM67, TRIP10, TRIP13, TRMO, TRMT1L, TRMT2B, TRMU, TRNAU1AP, TRPC4AP, TRPT1, TSC1, TSG101, TSNAX, TSPAN18, TSPAN5, TTC14, TTC17, TTC19, TTC3, TTC38, TTC5, TTC7A, TTC8, TTC9C, TTI2, TTLL5, TTYH3, TUB, TUBD1, TUBG2, TUBGCP3, TUFT1, TULP3, TUT4, TWF1, TXLNG, TXNDC5, TXNL1, TYW1, U2AF1L4, U2AF2, UAP1, UBAC2, UBAP2L, UBE2A, UBE2D1, UBE2F, UBE2Q1, UBE2S, UBE3B, UBN1, UBOX5, UBP1, UBR7, UBTF, UBXN2A, UCHL1, UCK2, UFC1, UGP2, UNC119B, UNC13A, UNC5B, UNC5C, UQCC1, UQCC2, USP10, USP15, USP22, USP24, USP3, USP32, USP33, USP4, USP42, USP54, USP7, USP8, UTP11, VAV2, VDAC3, VEZF1, VKORC1L1, VMA12, VPS35L, VPS36, VPS37B, VPS39, VPS52, VPS54, VRK1, VRK3, VTA1, VTI1A, WAC, WASHC2A, WASHC2C, WBP2, WDFY3, WDR17, WDR26, WDR27, WDR35, WDR74, WDR77, WDR82, WDR90, WNT3, WRN, WSB1, WT1, XPA, XPNPEP1, XPOT, XPR1, XRCC5, XRCC6, YARS1, YBEY, YDJC, YIPF1, YIPF2, YJU2B, YWHAB, YWHAE, YWHAQ, ZBTB43, ZC3H13, ZC3H18, ZC3H7A, ZC3H7B, ZCCHC17, ZDBF2, ZDHHC3, ZDHHC5, ZDHHC6, ZFAND1, ZFAND4, ZFP69B, ZFYVE16, ZFYVE27, ZFYVE9, ZGRF1, ZKSCAN7, ZMAT5, ZMIZ2, ZMPSTE24, ZMYM1, ZMYM4, ZMYND11, ZMYND8, ZNF134, ZNF207, ZNF227, ZNF232, ZNF248, ZNF275, ZNF317, ZNF326, ZNF346, ZNF410, ZNF445, ZNF461, ZNF496, ZNF507, ZNF512, ZNF516, ZNF558, ZNF586, ZNF618, ZNF621, ZNF669, ZNF7, ZNF711, ZNF727, ZNF76, ZNF770, ZNF821, ZNF853, ZNF875, ZNF91, ZNG1A, ZNG1B, ZNG1C, ZNG1E, ZNG1F, ZSWIM8, ZUP1
Column: 401_2021_2340_MOESM1_ESM.xlsx-ST3_Differential_Splicing-ensembl_id

Genes (5): B4GALNT4, CACTIN, FHIP2B, HMBOX1, TMEM132A
Column: 401_2021_2340_MOESM1_ESM.xlsx-ST7_Primers-Target

Paper: PMC8423707
